Paper: PMC8796391 (part 5 of 5)
Gene lists read by software from the paper's tables and supplementary files (Rummagene). Names were converted to human gene symbols, whatever the organism studied; row order is not kept.

Column: 40478_2021_1306_MOESM6_ESM.xlsx-Table_S3-Unnamed_15
Genes (1504): A1BG, AACS, AARSD1, ABCA9, ABCC1, ABCC2, ABITRAM, ABRAXAS1, ACAP2, ACE2, ACIN1, ACP6, ACRBP, ACVR2A, ADAM10, ADAM20, ADAM32, ADAMTS13, ADAMTS19, ADAMTS7, ADGRD1, ADGRF3, ADHFE1, AEBP2, AFAP1L1, AFDN, AFF1, AFG2A, AGAP4, AGER, AGO4, AGRN, AGTPBP1, AHI1, AKAP8, AKAP9, AKR7L, ALDH1L2, ALG10B, ALG8, ALG9, ALMS1, AMACR, ANK2, ANKH, ANKIB1, ANKRD11, ANKRD12, ANKRD17, ANKRD18B, ANKRD26, ANKRD31, ANKS3, ANO2, ANO7, ANXA2R, AP1S3, AP4M1, AP5S1, APOBEC3D, APOBEC3G, APOD, APPL2, AQR, ARAP3, ARF5, ARFGEF2, ARFIP2, ARG1, ARHGAP11B, ARHGAP8, ARHGEF11, ARID4B, ARL17A, ARL17B, ARL4AP5, ARMCX4, ARRB1, ARRDC1, ARRDC2, ASCC3, ASH1L, ASL, ASNSD1, ASPSCR1, ASXL3, ATAD3B, ATE1, ATF2, ATMIN, ATOSA, ATP13A2, ATP1A4, ATP2B4, ATP9B, ATPAF2, ATPSCKMT, ATR, ATXN2, ATXN7L1, AVIL, AVL9, B3GALNT2, BACH1, BAZ1A, BAZ2A, BAZ2B, BBS1, BCL2L13, BCL2L15, BCL6B, BCL9, BCL9L, BEND3, BICD1, BIN3, BLOC1S5, BLTP3A, BLZF1, BMP2, BMPR1A, BNIP3, BRAF, BRAP, BRCC3, BRIX1, BRPF3, BRSK2, BRWD3, BSCL2, BTBD8, BTN2A1, BTN3A3, BTNL9, BZW1, C12orf76, C17orf67, C19orf47, C1orf105, C20orf204, C2CD3, C2CD5, C2orf92, C5, C6orf163, C7orf25, CABIN1, CALCOCO1, CALN1, CARD14, CARD8, CARM1, CASS4, CAST, CATIP, CBL, CC2D1B, CCBE1, CCDC121, CCDC136, CCDC137, CCDC138, CCDC14, CCDC149, CCDC157, CCDC174, CCDC18, CCDC185, CCDC186, CCDC30, CCDC57, CCDC59, CCDC62, CCDC66, CCDC9B, CCER2, CCHCR1, CCNT1, CCPG1, CCS, CD101, CD2AP, CDAN1, CDC16, CDC40, CDC42SE2, CDC73, CDH11, CDH20, CDK12, CDK5RAP2, CDKL1, CDKL2, CDKL3, CDKL5, CEACAM19, CECR2, CENPT, CEP104, CEP135, CEP152, CEP162, CEP164, CEP290, CEP295, CEP295NL, CEP350, CEP57L1, CEP63, CEP70, CEP76, CFAP53, CGN, CHAC2, CHD1L, CHD2, CHD9, CHDH, CHIC1, CHRNB1, CIAPIN1, CIZ1, CLEC11A, CLHC1, CLIP2, CLK2, CLPB, CLPTM1, CNOT12, CNOT3, CNOT4, CNTRL, CNTROB, COA8, COBL, COG2, COG4, COG7, COIL, COL11A2, COQ3, CPAP, CPEB4, CPLANE1, CPSF1, CPSF2, CPSF3, CPSF6, CRAMP1, CREB1, CREB3L4, CREBBP, CREBRF, CREM, CRLF3, CRYBG3, CSNK1G3, CSPP1, CTBP2, CTC1, CTCF, CTNND1, CTTNBP2, CUL2, CUL9, CUX1, CXCL8, CXXC1, CXorf38, CYB5R4, CYP20A1, CYP2B6, CYP2E1, CYP2J2, CYSLTR2, CYTH2, DAGLB, DAXX, DBR1, DBT, DCAF17, DCAF4, DCC, DCLRE1C, DCP2, DCUN1D4, DDX11, DDX19A, DDX27, DDX31, DDX39A, DDX4, DDX55, DECR2, DENND4A, DENND4C, DGCR8, DGKA, DHRS7B, DHX8, DIABLO, DIDO1, DIS3, DIS3L2, DIXDC1, DLL4, DMAP1, DMBT1, DMPK, DMTF1, DNHD1, DNMBP, DNPEP, DOCK1, DOCK6, DPH5, DPYSL4, DRAP1, DST, DTD2, DUOX2, DUS3L, DUSP15, DUSP18, DZANK1, EDC4, EEA1, EEFSEC, EFCAB13, EFCAB7, EFNB2, EFR3B, EGLN1, EHMT1, EID3, EIF2A, EIF3G, EIF4A1, EIF5AL1, ELAC1, ELF3, ELMO3, ELOF1, EME2, ENDOU, ENPEP, EP400, EPB41L4A, EPCAM, EPHA6, EPN1, EPRS1, EPS15L1, EPS8, ERBIN, ERCC2, ERCC4, ERCC6L2, ERCC8, ERI3, ESCO1, ESS2, ETAA1, EVL, EXD2, EXD3, EXOSC10, EZH2, FAF2, FAM114A1, FAM114A2, FAM120C, FAM135A, FAM162B, FAM168A, FAM171A1, FAM193A, FAM221A, FAM228B, FAM229A, FANCB, FBF1, FBLIM1, FBLN7, FBXL18, FBXO11, FBXO22, FBXO38, FBXO5, FCHO2, FERRY3, FGF17, FIRRM, FLACC1, FLAD1, FLII, FMO4, FMO5, FNDC3A, FOXJ2, FOXRED1, FRS3, FSAF1, FSTL5, FTO, FYCO1, GABARAP, GALE, GALNT2, GALNT4, GARIN1A, GATAD2A, GATC, GATD3, GBP7, GCFC2, GCKR, GCNT1, GEM, GEMIN6, GET4, GFER, GFM1, GGPS1, GGT7, GIN1, GJA9, GK5, GKAP1, GLYCTK, GMCL1, GNL3, GOLGA1, GOLGA2, GOLGA3, GOLGA4, GOLGA8A, GOLGA8M, GOLGA8R, GPATCH1, GPATCH2L, GPATCH8, GPBP1L1, GPN2, GPR108, GPR135, GREB1, GRID2, GSDMB, GSTCD, GTF3C1, GUF1, GYS1, H1-2, HARS1, HAS3, HAUS7, HDAC10, HECA, HECTD1, HELB, HELLS, HERC2, HFM1, HIF3A, HIRA, HIVEP3, HMGB2, HMGXB3, HNRNPA2B1, HOGA1, HOMEZ, HOOK2, HOXB4, HP1BP3, HSD17B7, HSDL1, HSP90AA1, HSPA12A, HSPA14, HSPA8, HTT, HUWE1, HYAL1, HYPK, IARS1, ICAM3, ICE1, IFT140, IFT88, IGDCC3, IGF1R, IGF2BP2, IGSF9B, IHO1, IL17RB, IL6ST, IMMT, ING5, INO80, INSYN2B, INTS13, INTS4, INTS8, INTU, INVS, IPO11, IPO9, IQCN, IQUB, IRF2, IRF2BP1, IRF9, IRGQ, ISY1, ITIH4, ITPKB, ITPRID2, ITSN2, IVD, JADE1, JAKMIP3, JMJD1C, JMJD4, KANK1, KANSL1, KARS1, KAT2B, KAT6A, KAT7, KATNIP, KBTBD8, KCNH1, KCNJ14, KCTD20, KDM1B, KDM3B, KDM4A, KDM5A, KDM5B, KDM6B, KDM7A, KEL, KIAA0586, KIAA1586, KIAA1614, KIF13B, KIF15, KIF4B, KIN, KLC3, KLC4, KLHL11, KLHL18, KLHL41, KLRD1, KMT2A, KMT2C, KMT2D, KMT2E, KMT5A, KMT5B, KNTC1, KPTN, KRABD4, KRABD5, KRCC1, L3MBTL2, L3MBTL4, LAP3, LARS1, LAT, LDB1, LEKR1, LEMD3, LGSN, LIG1, LIG3, LIMD1, LIN52, LMTK2, LONRF3, LPIN1, LPP, LRRC37A, LRRC37A2, LRRC37A3, LRRC39, LRRC45, LRRC57, LRRC59, LRRC69, LRRD1, LRSAM1, LSG1, LSMEM1, LTBP3, LUC7L3, LYAR, MACF1, MACO1, MADCAM1, MAGEC3, MAGI2, MAK16, MAMDC4, MAN2B1, MAN2C1, MAP1LC3B2, MAP2K5, MAP2K6, MAP3K4, MAP4K3, MAP7, MARK4, MAST2, MASTL, MATR3, MBD3, MBD4, MBD5, MCCC1, MCF2L, MCF2L2, MCM10, MCM4, MCM9, MCMDC2, MCOLN1, MCPH1, MECOM, MED13L, METAP1D, METTL16, METTL24, METTL26, METTL2B, METTL6, MEX3A, MGA, MIA2, MIA3, MICAL2, MICU2, MINDY2, MINK1, MIPOL1, MIXL1, MND1, MNMIP1, MNT, MOB3A, MOCS1, MON1A, MORC2, MORC3, MORC4, MPHOSPH8, MPHOSPH9, MPRIP, MPV17L, MREG, MRI1, MROH7, MRPL50, MRPS10, MRPS24, MRPS25, MRPS26, MRPS30, MRPS31, MRPS5, MRTO4, MSH4, MSH5, MSS51, MSTO1, MSX1, MTBP, MTERF2, MTERF4, MTHFD2L, MTHFSD, MTM1, MTMR12, MTO1, MTRF1L, MUC1, MUC20, MUTYH, MVD, MYBL1, MYH7, MYH7B, MYH9, MYO9A, MYO9B, NCAPD3, NCAPG, NCBP1, NCK1, NCMAP, NCOA1, NCOA2, NCOR1, NDUFAF5, NDUFAF6, NDUFAF7, NECTIN3, NEDD4, NEK5, NEK8, NFKBID, NFKBIL1, NFX1, NGLY1, NHLRC2, NID1, NINL, NIPAL1, NIPBL, NKAP, NLRC3, NME2, NME6, NMT1, NOL10, NOL8, NOM1, NONO, NOP14, NOP56, NOTCH4, NPIPB4, NR1D2, NR1H2, NRDC, NRG2, NRIP2, NSD1, NSD2, NSUN6, NUDT6, NUF2, NUP155, NUP88, NVL, OBSCN, OCLN, ODAPH, ODF2, OFD1, OGFOD1, OGG1, OMA1, ONECUT3, OPA3, ORC3, OSBPL1A, OSGEP, OTUB2, OTUD3, OTUD4, OTULIN, OXCT2, P2RY11, PABPC1L, PABPC4L, PABPC5, PACRGL, PANK3, PANK4, PARP12, PARP2, PBRM1, PBX2, PCDHA11, PCDHA12, PCDHA9, PCDHAC1, PCDHB10, PCDHB12, PCDHB13, PCDHB6, PCDHGA10, PCDHGA5, PCDHGA7, PCDHGA8, PCDHGA9, PCDHGB1, PCDHGB3, PCDHGB4, PCGF5, PCMTD1, PCMTD2, PCNT, PCYT1B, PDCD11, PDCD4, PDCD7, PDE1A, PDIK1L, PDS5B, PDZD7, PDZD8, PEX13, PEX2, PGBD1, PGBD2, PGBD4, PGGT1B, PHF20, PHF21A, PHF3, PHRF1, PIBF1, PIEZO1, PIGG, PIGL, PILRB, PINX1, PIP5KL1, PITRM1, PKD1L1, PKD2L2, PKIB, PKN1, PKN2, PKNOX1, PLA2G6, PLA2R1, PLAA, PLD5, PLEKHA8, PLEKHM3, PLIN5, PLXNB3, PMFBP1, PMPCB, PMS2, PNISR, PNKP, PNLDC1, PNO1, PNPLA7, PNPLA8, PNRC2, POGK, POLB, POLE, POLH, POLM, POLN, POLR1A, POM121, POMZP3, PPARA, PPFIBP1, PPIE, PPIL4, PPIP5K1, PPIP5K2, PPM1A, PPM1K, PPP1R12C, PPP1R21, PPP1R9A, PPP2R3B, PPP2R3C, PPP2R5B, PPP4R2, PPP5C, PPP6R1, PPP6R2, PRC1, PRCC, PRDM10, PRDM2, PRELID2, PRELID3A, PRIM2, PRKN, PRMT3, PRMT7, PRMT9, PROSER3, PRP4K, PRPF38A, PRPF40B, PRR12, PRRC2B, PRSS27, PRSS53, PSMA6, PSMB10, PSMD7, PSMG4, PSTPIP1, PTCD1, PTGR2, PTPN13, PTPRJ, PTRH1, PUM3, PUS10, PUS3, PUS7L, PVALEF, PYCR3, PYHIN1, QRICH2, QTGAL, QTRT1, QTRT2, R3HCC1, R3HCC1L, RAB11FIP2, RAB11FIP3, RAB24, RAB40A, RAB6D, RAD1, RAD18, RAD51B, RAD51D, RAD54B, RAD9A, RAD9B, RALGAPA2, RANBP3, RASA1, RASA4, RASGRF1, RASL11A, RBAK, RBL1, RBM10, RBM20, RBM23, RBM25, RBM28, RBM39, RBM41, RBMX2, RBMXL2, RCBTB2, RCN2, RCN3, RCOR1, RECQL4, RESF1, REV3L, REXO4, RGPD3, RGPD5, RGS12, RHOBTB1, RIC3, RIC8B, RILPL1, RIMOC1, RIPOR3, RMND1, RNF152, RNF168, RNF180, RNF213, RNF215, RNF24, RNF25, RNF6, ROBO4, RORA, RPF2, RPH3AL, RPL17, RPL7L1, RPP14, RPRD1B, RPS26, RPS27L, RPS6KA6, RPTOR, RPUSD3, RRAGB, RRP15, RRP1B, RSBN1L, RSKR, RSL1D1, RUBCN, RWDD3, RXRA, RYK, SACS, SAFB, SAFB2, SAMHD1, SANBR, SAR1A, SARM1, SARNP, SARS2, SART1, SAV1, SBF2, SCAF1, SCAF11, SCAF8, SCGB2B2, SCNM1, SCRIB, SELENOO, SENP1, SENP6, SERF1A, SETD1A, SETD5, SETD6, SETDB1, SF3A2, SF3B2, SFMBT1, SFPQ, SGMS1, SGO2, SH2D6, SH3BGR, SH3KBP1, SHE, SHISAL2A, SIN3A, SIPA1L3, SIRAL2, SKI, SKIL, SLC12A6, SLC16A10, SLC19A3, SLC23A3, SLC25A16, SLC25A34, SLC25A43, SLC26A7, SLC2A11, SLC30A10, SLC35B4, SLC35E1, SLC35E2B, SLC35E3, SLC37A2, SLC43A1, SLC49A3, SLC60A2, SLC66A1, SLC7A2, SLC7A6, SLC8B1, SLFN13, SLITRK2, SLMAP, SLX4, SMAD2, SMAD5, SMC5, SMC6, SMCR8, SMG6, SMIM11, SMIM18, SMN1, SMN2, SMTN, SMU1, SMURF2, SMYD5, SNRNP48, SNRPA1, SNRPN, SNTG2, SNUPN, SNX13, SNX16, SNX25, SNX27, SNX29, SNX31, SNX33, SON, SOS1, SOX13, SP110, SP3, SPACA6, SPAG9, SPATA45, SPATA7, SPDYA, SPEN, SPIRE2, SPOUT1, SPPL2A, SPRED1, SRA1, SRCAP, SREK1, SRFBP1, SRGAP2C, SRGAP3, SRPK2, SRRM1, SRRM2, SRSF11, SRSF3, SSH1, ST3GAL5, ST8SIA6, STAC3, STAG1, STARD8, STAT5B, STAU1, STK31, STK38, STKLD1, STPG2, STRN3, STX18, STX2, SUGP1, SUGT1, SUMO4, SUPT3H, SUPT6H, SUPV3L1, SUZ12, SVIP, SWT1, SYCP2L, SYP, SYPL2, SYTL2, TAB3, TADA2B, TAF10, TAF1A, TAF1D, TAF4, TAF4B, TANGO6, TAOK2, TARDBP, TARS2, TAS2R13, TAS2R3, TATDN1, TBC1D14, TBC1D22A, TBC1D23, TBC1D32, TBCD, TBK1, TBL1X, TBX3, TBX6, TCERG1, TCF25, TCF7, TCP10L, TCP11L1, TEFM, TENM4, TEP1, TERF1, TESK1, TET2, TFPI, THADA, THEM4, THNSL2, THOC2, THUMPD1, TIE1, TIGD1, TIGD7, TIMM10B, TIMM44, TIMM50, TINCR, TIPIN, TLE2, TLE6, TLX3, TMCO6, TMEM131, TMEM131L, TMEM135, TMEM50B, TMEM86B, TMEM91, TMPPE, TNIP1, TNRC6C, TNS1, TNXB, TOGARAM1, TOMM5, TONSL, TOP3B, TOP6BL, TOPBP1, TOX4, TP53, TP53BP1, TPD52, TPGS1, TPM4, TRAPPC11, TRAPPC12, TRAPPC6B, TRAPPC8, TRDMT1, TRIM3, TRIM39, TRIM4, TRIM56, TRIM58, TRIO, TRIP12, TRIR, TRMT11, TRMT44, TRNT1, TRPM1, TRPV5, TRRAP, TSC1, TSC2, TSEN2, TSLIG1, TSPAN10, TTBK1, TTC13, TTC17, TTC21B, TTC23, TTC27, TTC31, TTC33, TTC4, TTI1, TTI2, TTL, TUBGCP4, TUBGCP6, TUT4, TUT7, TVP23B, TVP23C, TWNK, TXLNG, TYW5, UBAP2L, UBE2D4, UBE2H, UBE3C, UBE3D, UBN1, UBQLN4, UBTF, UBXN2A, UBXN7, UCK1, UGGT1, UIMC1, UMPS, UNC45A, UPF3B, UPP1, UQCC6, URGCP, USE1, USF3, USO1, USP28, USP33, USP34, USP45, USP47, USP48, USP49, USPL1, UTP14A, UTP14C, UTP25, UTP4, VAC14, VARS2, VAV2, VCPIP1, VEZT, VPS13D, VPS26C, VPS33B, VPS36, VPS39, VPS41, VPS53, VPS54, VPS8, VRK1, VSIG10, VSX1, VTI1A, VWA8, WASHC2A, WASHC2C, WBP2NL, WDHD1, WDR12, WDR19, WDR3, WDR4, WDR7, WDR70, WDR82, WDR83, WHAMM, WHR1, WIPF2, WIPI1, WNK3, WNK4, WWC2, WWOX, XAB2, XIRP1, XKR9, XPO1, XPO4, XRCC1, XYLB, YME1L1, YTHDC2, YY2, ZBED8L, ZBTB11, ZBTB24, ZBTB39, ZBTB8A, ZC3H11A, ZC3H11B, ZC3H18, ZC3H7A, ZCCHC10, ZCCHC7, ZDHHC11, ZDHHC16, ZDHHC20, ZDHHC6, ZFAND4, ZFAT, ZFC3H1, ZFHX2, ZFP30, ZFX, ZFYVE26, ZHX2, ZMYM5, ZMYND8, ZNF101, ZNF106, ZNF124, ZNF136, ZNF14, ZNF155, ZNF200, ZNF205, ZNF208, ZNF214, ZNF221, ZNF225, ZNF23, ZNF236, ZNF239, ZNF248, ZNF250, ZNF257, ZNF264, ZNF277, ZNF280C, ZNF283, ZNF286A, ZNF320, ZNF334, ZNF35, ZNF350, ZNF354B, ZNF358, ZNF383, ZNF394, ZNF407, ZNF408, ZNF41, ZNF415, ZNF417, ZNF418, ZNF43, ZNF44, ZNF440, ZNF441, ZNF445, ZNF454, ZNF461, ZNF480, ZNF484, ZNF486, ZNF490, ZNF496, ZNF502, ZNF510, ZNF517, ZNF532, ZNF534, ZNF541, ZNF544, ZNF549, ZNF552, ZNF557, ZNF563, ZNF568, ZNF57, ZNF573, ZNF577, ZNF578, ZNF583, ZNF585B, ZNF586, ZNF592, ZNF594, ZNF598, ZNF605, ZNF609, ZNF614, ZNF616, ZNF618, ZNF620, ZNF623, ZNF627, ZNF630, ZNF638, ZNF644, ZNF653, ZNF66, ZNF662, ZNF665, ZNF676, ZNF678, ZNF681, ZNF696, ZNF70, ZNF700, ZNF714, ZNF724, ZNF726, ZNF728, ZNF763, ZNF766, ZNF773, ZNF774, ZNF776, ZNF778, ZNF782, ZNF785, ZNF786, ZNF787, ZNF790, ZNF793, ZNF800, ZNF805, ZNF81, ZNF814, ZNF823, ZNF829, ZNF830, ZNF835, ZNF837, ZNF843, ZNF844, ZNF845, ZNF852, ZNF879, ZNF883, ZNHIT1, ZNRD2, ZRANB1, ZRANB3, ZSCAN20, ZSCAN23, ZSCAN26, ZSCAN29, ZSWIM4, ZUP1, ZZZ3

Column: 40478_2021_1306_MOESM6_ESM.xlsx-Table_S3-Unnamed_16
Genes (1277): AADAT, ABCA10, ABCB1, ABCB4, ABCF1, ABCG2, ABHD11, ABLIM3, ACACB, ACAN, ACBD3, ACKR2, ACOX2, ACSBG1, ACSF2, ACYP2, ADAMTS3, ADAMTS5, ADAT1, ADGRB3, ADGRF5, ADGRG6, ADGRL4, AFAP1, AFG2B, AGGF1, AGO1, AGPAT3, AHRR, AKAP11, AKAP17A, AKT3, AKTIP, ALAS2, ALB, ALDH1A3, ALDH1L1, ALKBH6, ALKBH8, ALPK3, AMT, AMZ1, ANGPTL1, ANKAR, ANKRD24, ANKRD30A, ANKRD40, ANKRD50, ANKRD55, ANO4, ANP32B, ANXA13, AP3B1, AP3D1, APAF1, APEX1, APLF, APOB, AQP5, AQP6, ARB2A, ARFGAP2, ARFGEF1, ARGLU1, ARHGAP10, ARHGAP22, ARHGAP28, ARHGEF12, ARHGEF15, ARHGEF16, ARHGEF5, ARID4A, ARL13B, ARL2, ARMCX6, ARSG, ARSL, ASB1, ASB4, ASF1A, ATF5, ATF7IP, ATG10, ATN1, ATP10A, ATP13A5, ATP2C2, ATP6V1E2, ATRX, ATXN1L, AVEN, AXIN1, BAG5, BAIAP2L1, BARD1, BAZ1B, BCAM, BCAN, BCAP31, BCAS1, BCAS2, BCCIP, BCHE, BCL7A, BCL7C, BCLAF1, BCLAF3, BCR, BDP1, BEST3, BGN, BLM, BLTP3B, BMP4, BMP7, BOD1L1, BPTF, BRD1, BRD10, BRD3, BRD7, BRD8, BRD9, BRMS1L, BTBD1, C10orf62, C11orf58, C11orf65, C12orf43, C12orf60, C14orf132, C16orf96, C19orf18, C19orf25, C19orf44, C19orf53, C1QL1, C1QTNF1, C1QTNF2, C1QTNF7, C2orf15, C4orf36, C6orf132, CA4, CA8, CALD1, CAMK2N1, CAMSAP1, CAMSAP2, CAPRIN1, CARMIL3, CARNMT1, CASP8AP2, CATSPERT, CAVIN2, CCAR1, CCDC102B, CCDC125, CCDC144A, CCDC148, CCDC152, CCDC154, CCDC158, CCDC171, CCDC32, CCDC43, CCDC50, CCDC7, CCDC74A, CCDC82, CCDC91, CCNYL1, CCSER2, CCT6B, CD1D, CD274, CD320, CD82, CDC14C, CDC42BPB, CDC5L, CDK2AP1, CDK6, CDKAL1, CDYL, CEACAM1, CEBPZ, CENPE, CENPI, CENPK, CENPL, CEP128, CEP192, CEP250, CEP57, CEP68, CEP83, CEP89, CERS1, CFAP68, CHAF1A, CHD4, CHD6, CHD7, CHD8, CHLSN, CHST6, CHURC1, CIP2A, CIRSR, CKAP2, CKAP5, CKMT2, CLDN10, CLDN16, CLEC18B, CLGN, CLIC5, CLIP1, CLSPN, CLTB, CMTM5, CMYA5, CNMD, CNTLN, COBLL1, COL11A1, COL4A3, COL4A4, COL9A1, COP1, CREB3, CREB3L1, CRIPT, CRNKL1, CRPPA, CSNK2A3, CTNNBL1, CTR9, CTTNBP2NL, CUL5, CWC15, CWC22, CWF19L2, CYB5R5, CYP27C1, CYP4V2, CYSLTR1, CYSRT1, CYYR1, DAAM2, DCTN1, DCUN1D1, DCUN1D5, DDHD2, DDX10, DDX19B, DDX23, DDX24, DDX42, DDX46, DDX59, DDX60, DEFB1, DEK, DENND2A, DENND2B, DGLUCY, DHFR, DHX15, DHX16, DHX35, DHX36, DHX37, DHX40, DHX57, DISC1, DMAC2L, DMD, DNM1L, DNMT1, DNTTIP2, DPF3, DPP7, DPT, DRC4, DRC8, DRICH1, DROSHA, DTNB, DUT, DYNC1H1, DYNC2I1, DYRK1B, EBAG9, EDNRA, EEF1A1, EEF1D, EFCAB11, EFCAB5, EFL1, EHBP1, EHF, EHMT2, EIF2AK4, EIF2B3, EIF3A, EIF3C, EIF4B, EIF4E2, EIF4ENIF1, EIF4G1, EIF4G3, EIF4H, EIF5B, ELOC, EME1, EML5, ENOX2, ENTPD5, EOLA2, EPAS1, EPHA3, EQTN, ERBB4, ERC1, ERC2, ERCC5, ERCC6, ERGIC2, ERICH1, ERMN, ESF1, ETF1, ETV3, EVI5, EXOC3, EXOSC4, EXOSC9, FAIM, FAM133A, FAM149B1, FAM151B, FAM161B, FAM177A1, FAM184B, FAM185A, FAM194C, FAM229B, FAM50A, FAM90A1, FAT1, FBN2, FBN3, FBXL22, FBXO24, FBXO27, FBXW8, FCHSD2, FER, FERMT1, FFAR2, FGF1, FGF7, FGGY, FGL1, FILIP1, FKBP10, FKBP2, FLNB, FLRT1, FLT3LG, FOXL2, FOXO4, FOXQ1, FRA10AC1, FREM2, FRMD4A, FSBP, FSIP2, FTSJ3, FUNDC1, FUNDC2, FXR1, FXYD2, FXYD3, FYRD1, FZD10, FZD9, FZR1, GALK2, GALM, GALR1, GARIN1B, GAS7, GBA3, GBP4, GCAT, GCC2, GCNT2, GIGYF2, GINS2, GINS3, GLDC, GLI4, GLIPR1L2, GLRX3, GLUD2, GLYR1, GM2A, GMPS, GNL2, GNPTG, GOLGA5, GOLGA8B, GOLGB1, GOLM2, GON4L, GPATCH2, GPATCH3, GPATCH4, GPC2, GPR143, GPR156, GPR161, GPR27, GPSM2, GPT, GPX4, GRIN2D, GRIPAP1, GRK4, GSPT1, GSTM1, GSTM2, GTF2E1, GTF2F1, GTF2H1, GTF2H2C, GTF2H5, GTPBP4, GXYLT1, GZF1, H1-0, H1-4, H2AC21, H2AZ2, HAAO, HADHA, HAUS1, HAUS3, HAUS8, HBA1, HBA2, HBD, HDAC2, HDHD2, HDLBP, HEATR5A, HEBP2, HELQ, HERC6, HESX1, HEY2, HIBADH, HINT3, HIPK2, HIRIP3, HLTF, HMCN1, HMGCLL1, HMGN2, HMGN4, HMX1, HNF4G, HNRNPA1L2, HNRNPC, HNRNPR, HPR, HPS5, HPSE2, HRC, HSD11B1, HSD17B12, HSF2BP, HSPA9, HSPBAP1, HSPD1, HTATSF1, IFI35, IFI44, IFI44L, IFIH1, IFIT1, IFIT2, IFT74, IGF2BP3, IGFN1, IGSF1, IL17RC, IL1RAP, INCENP, INHBA, IPO7, IQCE, ISG15, ITGA2B, ITGA7, ITGB1, ITSN1, IWS1, JAK1, JAKMIP2, JCAD, JMY, KANK2, KAT6B, KBTBD11, KBTBD12, KCND1, KCNG4, KCNJ9, KCNMB2, KCTD10, KDM1A, KDR, KDSR, KIAA1328, KIF11, KIF13A, KIF16B, KIF18B, KIF1A, KIF20B, KIF21A, KIF26B, KIF2A, KIF3A, KIF5B, KIF6, KIRREL1, KLHDC4, KLHL27, KLHL30, KLKB1, KNG1, KNOP1, KRR1, KTN1, KY, L3MBTL3, LAG3, LAMA2, LARP1B, LAS1L, LBH, LCAT, LEO1, LGI4, LHPP, LIMA1, LIMCH1, LINGO3, LINS1, LIPC, LLPH, LNP1, LPIN2, LRCH2, LRFN3, LRRC17, LRRC4C, LRRC75B, LTV1, LYPD1, LYRM2, LYRM7, LZIC, MACROH2A2, MAD1L1, MAEL, MAFK, MAGOHB, MALT1, MAMSTR, MAN1A2, MANBAL, MAP10, MAP1B, MAP3K13, MAP3K5, MAP4K4, MAP7D3, MAPDA, MAPKAP1, MATN4, MBD2, MCM3AP, MCUR1, MDC1, MDGA1, MDN1, ME2, MECR, MED29, MEGF11, METAP2, METRN, METTL13, METTL21A, METTL25, METTL2A, METTL8, MFN2, MIB1, MID1, MIER1, MINAR1, MINDY3, MIS12, MLEC, MMACHC, MMP15, MOGAT1, MON1B, MORC1, MOV10L1, MPC1, MPDZ, MPHOSPH10, MPND, MPO, MPZL1, MRE11, MROH1, MROH8, MRPL16, MRPL2, MRPL21, MRPL57, MRPS9, MSANTD3, MSANTD4, MSH3, MSTN, MTCL1, MTCL3, MTIF2, MTIF3, MTNAP1, MTR, MTRF1, MTURN, MX1, MYBBP1A, MYH14, MYH15, MYH3, MYL3, MYL5, MYLK2, MYO10, MYO18A, MYO1A, MYO1B, MYO5B, MYT1, N4BP2, NALF2, NBAS, NBPF1, NBPF3, NCOR2, NDST2, NDUFS8, NDUFV3, NEB, NECAB3, NEK1, NEK7, NEMF, NEURL4, NEUROD1, NEXN, NF2, NFIX, NFKBIB, NFXL1, NHLRC1, NIFK, NIN, NIPA1, NIPAL3, NKAPD1, NLGN3, NOC3L, NOL7, NOLC1, NOP9, NOPCHAP1, NOSTRIN, NOTCH3, NPEPL1, NPIPB2, NPM1, NR0B1, NR1H3, NR4A1, NRBP2, NSRP1, NT5M, NTN5, NTPCR, NUB1, NUBPL, NUDC, NUDT3, NUP42, NUSAP1, NXN, OAS3, OLIG1, OPLAH, OS9, OSBP, OTOGL, OTUD6B, OXSR1, P2RX1, P2RY14, PABPC3, PACS1, PAF1, PAICS, PAK1IP1, PAQR5, PARN, PARP1, PARP8, PARPBP, PATJ, PCBD2, PCCA, PCDH15, PCDHA10, PCDHA3, PCDHA5, PCDHGB6, PCDHGB7, PCDHGC3, PCGF6, PCM1, PCNP, PCNX4, PCYT1A, PDAP1, PDCL3, PDE3A, PDE5A, PDE6B, PDE9A, PDHX, PDSS1, PDZD11, PDZD2, PEA15, PECR, PELP1, PER2, PES1, PEX11G, PEX26, PEX5, PFAS, PFDN6, PGAM2, PGGHG, PGPEP1, PHACTR3, PHF14, PHF7, PHKB, PHLDB2, PHLDB3, PIK3C2A, PIK3C3, PIK3R2, PINLYP, PITPNB, PJVK, PKP4, PLAC9, PLAT, PLEKHA6, PLEKHH2, PLEKHH3, PLIN4, PLK4, PNN, POFUT3, POLA1, POLI, POLR1E, POLR1G, POLR3D, POLR3G, POLR3H, POMC, PON3, POP1, PPDPF, PPEF1, PPFIA1, PPFIA2, PPM1G, PPP1R12A, PPP1R12B, PPP1R1C, PPP1R26, PQBP1, PRELP, PRKCH, PRKG2, PRKRIP1, PRLR, PRPF18, PRPF38B, PRPF40A, PRPF6, PRRC2C, PRRX1, PRSS35, PRTG, PSMD6, PSPC1, PTH1R, PTMA, PTP4A2, PTPN11, PTPN12, PTPRA, PTPRB, PTRH2, PTTG1IP, PURA, PUS7, PXDN, QSER1, QTMAN, R3HDM2, RAB11FIP4, RAB22A, RAB3IP, RABEP1, RABGGTB, RABL6, RACGAP1, RAD50, RAD51AP1, RAI14, RANBP17, RANBP2, RANBP9, RARS1, RARS2, RASSF2, RBBP8, RBM17, RBM19, RBM27, RBM8A, RBMX, RBMXL1, RBP7, RBSN, RCBTB1, RDH5, RELL1, RERE, RFLNB, RGL3, RHOJ, RIGI, RIMS1, RIOK1, RMDN2, RNF14, RNF141, RNF169, RNF20, RNF212, RNF214, RNF40, RNF8, RNLS, RO60, ROCK1, RPL21, RPL28, RPL3, RPL39, RPL41, RPL6, RPL9, RPLP1, RPP38, RPRD1A, RPS25, RPS28, RRAGD, RRP8, RSAD2, RSF1, RSRC2, RTF2, RUFY1, RYR3, S100A1, SAMD4A, SAMD8, SAPCD2, SAXO6, SBNO1, SCAPER, SCFD2, SCLT1, SCN11A, SCN9A, SCRN3, SCUBE2, SCUBE3, SDAD1, SDCCAG8, SDE2, SDHD, SDS, SDSL, SEC14L6, SEL1L2, SEMA5B, SENP2, SEPSECS, SERBP1, SERINC1, SERINC4, SESTD1, SETD2, SETD9, SETDB2, SETSIP, SF3A3, SFI1, SGO1, SH2D3A, SH2D4A, SH3GL3, SH3PXD2A, SHC2, SHTN1, SIKE1, SIMC1, SIRPB1, SIRT5, SKA3, SKOR1, SLAIN2, SLC16A6, SLC24A4, SLC25A15, SLC25A24, SLC25A35, SLC25A48, SLC2A4, SLC35G2, SLC38A11, SLC38A5, SLC44A5, SLC4A11, SLC67A2, SLC6A12, SLC6A13, SLC7A14, SLC9D1, SLCO1A2, SLCO5A1, SLFN12, SLFN12L, SLK, SLTM, SLX4IP, SMARCA2, SMARCA4, SMARCA5, SMARCC1, SMARCC2, SMC1A, SMC3, SMG8, SMIM7, SMOC1, SMOC2, SNRNP35, SNX12, SNX21, SNX22, SNX3, SNX32, SOCS4, SORBS3, SOS2, SOX3, SOX7, SPART, SPC25, SPECC1, SPIDR, SPIN3, SPIRE1, SPOPL, SPRED2, SPRY4, SPTBN1, SPTBN5, SPTY2D1, SREK1IP1, SRGAP2B, SRP72, SRRT, SRSF10, SRSF4, SSB, SSBP1, ST13, ST3GAL3, ST3GAL6, ST7L, STAG3, STAM2, STK32A, STK32B, STK39, STK4, STMP1, STX7, STX8, SUGCT, SULF2, SULT1B1, SUPT16H, SUPT5H, SURF1, SURF2, SURF6, SUV39H2, SYAP1, SYNE2, SYNGAP1, SYNJ2BP, SYNM, SYNPO2L, SYT14, SYT15, SYT17, SYT6, SZRD1, TACO1, TADA3, TAF3, TAOK3, TARBP1, TBC1D31, TBC1D9B, TBCCD1, TBCEL, TBX18, TCEA1, TCEA3, TCEAL4, TCEANC2, TCF15, TCF7L2, TCFL5, TCHP, TCOF1, TCP1, TDRD3, TEDC1, TET1, TEX29, TFAM, TFDP2, TGDS, TGFB3, TGS1, THAP12, THRA, THRAP3, THUMPD3, TIAM1, TIGD4, TIGD5, TIMM21, TIMP4, TJP1, TKFC, TLK1, TLN1, TMEM169, TMEM171, TMEM184C, TMEM198, TMEM204, TMEM223, TMEM237, TMEM263, TMEM266, TMOD3, TMPRSS7, TNFSF10, TNRC18, TNS2, TOP1, TP53INP2, TPH1, TPK1, TPM2, TPM3, TPR, TRERF1, TRIM41, TRIM44, TRIM67, TRIOBP, TRIP11, TRMT1, TRMT10C, TRMT2B, TRUB2, TSPAN33, TSR1, TSTD3P, TTC1, TTC3, TTF1, TTLL1, TTLL11, TWF1, TXNDC9, TXNRD1, TXNRD3, TYW1, TYW3, UBA52, UBAP2, UBE2E2, UBE2Q2, UBE3A, UBXN1, UBXN4, UFM1, UGDH, UNC13B, UNC79, UPB1, UPF2, UPF3A, URI1, USF1, USH1C, USHBP1, USP1, USP18, USP25, USP4, USP6, USP6NL, USP9X, UST, UTP15, UTP18, UTRN, VAMP3, VASH1, VCAN, VEGFA, VILL, VIRMA, VPS45, VPS52, VRK2, WAPL, WASHC3, WASHC5, WBP11, WBP4, WDR43, WDR46, WDR73, WFDC3, WNK1, WRN, WSCD1, WWC3, XAF1, XPA, XRCC4, XRN2, XYLT1, YBX1, YES1, YLPM1, YTHDC1, ZBED11, ZBTB4, ZBTB47, ZBTB8B, ZC3H13, ZC3H14, ZC3H4, ZC3H6, ZC3H8, ZCCHC24, ZCWPW1, ZEB2, ZFP62, ZFP90, ZFR, ZKSCAN2, ZKSCAN7, ZMAT1, ZMYM4, ZNF114, ZNF148, ZNF154, ZNF16, ZNF197, ZNF316, ZNF322, ZNF326, ZNF33A, ZNF384, ZNF429, ZNF438, ZNF462, ZNF470, ZNF485, ZNF491, ZNF501, ZNF512B, ZNF521, ZNF527, ZNF528, ZNF543, ZNF564, ZNF570, ZNF622, ZNF641, ZNF69, ZNF730, ZNF74, ZNF768, ZNF799, ZNF827, ZNF846, ZNF865, ZNF880, ZNF98, ZNFX1, ZNG1A, ZNG1B, ZNHIT6, ZRSR2, ZSCAN12, ZSCAN16, ZSCAN31, ZSCAN32, ZSWIM9

Column: 40478_2021_1306_MOESM6_ESM.xlsx-Table_S5-Differential_gene_expression_analysis_between_NAWM_and_NACT_in_human_single_cell_data
Genes (931): A2M, ABCG2, ABHD11, ABI3, ABR, ACAA1, ACADVL, ACAP2, ACAT1, ACSL1, ADAM28, ADAP2, ADCY7, ADGRG1, ADM, ADRB2, AIG1, AKAP17A, AKR1A1, AKR1B1, ALG5, ALOX5AP, ANAPC16, ANKRD37, ANP32A, ANP32B, AOAH, AP1B1, AP1S2, AP2M1, APBB1IP, APEX1, APLP2, APOC1, APOC2, APOE, APPL1, APPL2, ARF5, ARGLU1, ARHGAP12, ARHGAP21, ARHGAP27, ARHGAP4, ARHGEF1, ARHGEF6, ARID3A, ARL6IP1, ARL6IP5, ARLN, ARPC1B, ARPC3, ARRDC1, ARRDC3, ASAH1, ASCC2, ATF3, ATF6B, ATM, ATP1B3, ATP2B1, ATP2C1, ATP5F1E, ATP5MC2, ATP5MG, ATP6V0B, ATP8B4, ATRAID, AVPI1, BACH1, BAX, BAZ2B, BCAP29, BCAP31, BCL2A1, BCO2, BHLHE41, BIN1, BIN2, BLNK, BMP2K, BNIP3L, BPTF, BSG, BTBD7, BTF3, BTG1, BUD23, C12orf75, C1QA, C1QB, C1QC, C1orf162, C1orf56, C2, C3, C3AR1, C5AR1, C6orf62, CACNB4, CACYBP, CALR, CAPZB, CASP1, CCDC144A, CCDC50, CCDC66, CCDC88A, CCNH, CCNI, CCNL2, CCR1, CD14, CD163, CD302, CD4, CD53, CD59, CD63, CD69, CD74, CD81, CD83, CD84, CD86, CD9, CD99, CDC123, CDC42, CDC42SE1, CDK5RAP3, CDKN1A, CEBPB, CEBPD, CELF1, CFD, CGGBP1, CHCHD7, CHD1, CHD7, CHD9, CHMP1B, CLEC2B, CLK1, CLK4, CLTC, CMTR2, CNBP, CNOT7, CNPY2, CNPY3, COLGALT1, COMMD3, COMMD6, COMT, COPS6, CORO1A, COX4I1, COX6B1, COX7B, COX7C, CPEB4, CPED1, CRELD2, CREM, CRLF3, CSF1R, CSF3R, CSK, CST3, CSTA, CSTF3, CTNND1, CTSA, CTSC, CTSD, CTSZ, CTTNBP2NL, CX3CR1, CXADR, CXCL12, CXCR4, CYBA, CYBB, CYBC1, CYC1, CYCS, CYFIP1, CYSLTR1, CYTH4, DAB2, DAD1, DBI, DCTN4, DDIT4, DDOST, DDX17, DDX3Y, DDX5, DELE1, DENND3, DERL2, DHRS7, DHRS9, DIAPH2, DIP2A, DNAJA1, DNAJB1, DNAJB14, DNAJB6, DNAJC10, DNAJC3, DOCK10, DPF2, DPM3, DPP7, DUSP1, EBI3, ECH1, EED, EEF1A1, EEF1B2, EEF1D, EEF2, EFHD2, EHD4, EIF1, EIF3E, EIF3H, EIF3L, EIF4A3, EIF4EBP1, ELL2, ELMOD3, ELOVL1, EMB, EMC7, ENG, EPB41L2, EPC1, EPM2AIP1, ERP29, ERP44, ESF1, ETNK1, ETS2, ETV6, EVL, EXOSC8, FAM133B, FAM162A, FAU, FCGR1A, FCGR3A, FCGRT, FER, FEZ2, FGD2, FKBP2, FOLR2, FOS, FOSL2, FOXN3, FOXP1, FRMD4A, FSCN1, FTH1, FUCA2, FXYD5, FYB1, GAA, GABARAPL1, GADD45B, GAK, GAL3ST4, GALNT1, GAS6, GATM, GIMAP1, GIMAP4, GIMAP7, GLUL, GNA13, GNLY, GPN3, GPNMB, GPR108, GPR183, GPR34, GPR65, GRAMD1A, GRID2, GSTM3, GSTM4, GTF2I, GYPC, H1-2, H2AZ1, H2BC21, H3-3A, H3-3B, H4C3, HAMP, HCK, HCST, HERC2, HERPUD1, HIF1A, HINT1, HLA-DMB, HLA-DPB1, HLA-DQA1, HLA-DRB1, HLA-DRB5, HLA-E, HM13, HMGB2, HNMT, HNRNPH1, HP1BP3, HPGDS, HSP90AA1, HSP90AB1, HSP90B1, HSPA1A, HSPA1B, HSPA6, HSPA8, HSPB1, HSPD1, HSPE1, HSPH1, HTRA1, HVCN1, IDH1, IDH2, IER2, IER5, IFI16, IFI30, IFITM3, IFNGR1, IFRD1, IGSF21, IGSF6, IKZF1, IL17RA, IL18, IL6R, IL6ST, INKA1, INSIG1, INTS10, IRAG2, IRF2BPL, IRF5, IRF8, IRS2, IST1, ITGAM, ITM2B, ITM2C, ITPR2, ITPRIPL2, JKAMP, JMJD1C, JTB, JUN, JUNB, KAT2A, KCNK6, KCNMA1, KCNMB1, KCTD12, KDELR2, KIF20B, KLHL9, KRTCAP2, LACTB, LAIR1, LAPTM4A, LAPTM5, LDHA, LDHB, LGALS1, LGMN, LHFPL2, LILRB1, LILRB4, LIMD2, LITAF, LMAN2, LNPEP, LPAR5, LPAR6, LPCAT2, LPIN2, LRMDA, LRPAP1, LRRC8C, LRRK1, LST1, LTA4H, LTBR, LTC4S, LUC7L3, LY86, LYST, LYVE1, LYZ, MACF1, MAF, MAGEF1, MALT1, MANF, MAP1LC3B, MAP4K4, MARCKS, MBD4, MBNL1, MCF2L, MCL1, MDM2, MDM4, ME2, MEF2A, MEF2C, MERTK, MESD, MGAT1, MGAT4A, MGST2, MGST3, MIA2, MILR1, MIS18BP1, MITD1, MKNK1, MLEC, MLXIPL, MNDA, MOB1A, MPHOSPH8, MPZL1, MRC1, MRPS34, MRPS5, MS4A7, MSL3, MT-ATP6, MT-ND1, MT-ND2, MT-ND3, MT-ND4, MT-ND4L, MT-ND5, MT1X, MT2A, MTDH, MTSS1, MTUS1, MXD4, MYCBP2, MYDGF, MYO1F, N4BP2L2, NAA20, NABP1, NACA, NAGA, NAGK, NAIP, NAMPT, NAP1L4, NASP, NAT9, NAV2, NAV3, NBL1, NCK2, NCKAP1L, NCOA4, NDFIP1, NDRG2, NDUFC2, NDUFS3, NEMF, NFE2L2, NFKBID, NME3, NOP53, NPL, NPM1, NR4A2, NRIP1, NRROS, NSD1, NSL1, NSUN5, NT5C, NUDT3, NUDT5, NUPR1, OAS1, OCIAD1, OGFRL1, OLFML3, OLR1, ORMDL1, ORMDL2, OST4, OSTC, P2RX4, P2RY12, P2RY13, P4HA1, PABPC1, PABPN1, PADI2, PAG1, PALD1, PAPOLG, PARP14, PARP9, PDCD6IP, PDE4B, PDIA3, PDIA6, PDK4, PER1, PFDN5, PFKFB3, PGGT1B, PGK1, PHACTR1, PHF11, PHF14, PHYKPL, PICALM, PIH1D1, PIK3IP1, PILRA, PIP5K1B, PKN2, PLAC8, PLAUR, PLCB2, PLD3, PLD4, PLEKHO1, PLIN2, PLTP, PLXDC2, PLXNB2, PNISR, PNKD, PNN, PNRC1, POP5, POU2F2, PPCS, PPDPF, PPIB, PPP1CA, PPP1CB, PPP1R15A, PRDX2, PRDX4, PRKCA, PRKCD, PRKD3, PRMT2, PRP4K, PRPF38B, PSENEN, PSMA1, PSMA3, PSMA4, PSMB1, PSMB3, PSMC2, PSMC4, PSMD12, PSMD4, PTGES3, PTMA, PTP4A1, PTPMT1, PTPN18, PTPN6, PTPRJ, PTTG1IP, PUM3, PURA, PUS7L, QKI, R3HDM2, RAB11A, RAB20, RAC1, RACK1, RAPGEF1, RASSF4, RB1, RBBP7, RBM26, RBM5, RBM6, RCBTB2, RCSD1, REEP5, REL, RER1, RESF1, RGL2, RGP1, RGS1, RGS16, RGS2, RHBDF2, RHOB, RHOT2, RIN2, RNASE1, RNASE2, RNASE6, RNASET2, RNF145, RNF166, RNMT, RNPC3, RPL10, RPL10A, RPL11, RPL12, RPL13, RPL13A, RPL14, RPL15, RPL18, RPL18A, RPL19, RPL21, RPL22, RPL23A, RPL24, RPL26, RPL27, RPL27A, RPL28, RPL29, RPL3, RPL30, RPL31, RPL32, RPL34, RPL35, RPL35A, RPL36, RPL36A, RPL36AL, RPL37, RPL37A, RPL38, RPL39, RPL4, RPL41, RPL5, RPL6, RPL7, RPL7A, RPL8, RPL9, RPLP0, RPLP1, RPLP2, RPN1, RPN2, RPS10, RPS11, RPS12, RPS13, RPS14, RPS15, RPS15A, RPS16, RPS17, RPS18, RPS19, RPS2, RPS20, RPS21, RPS23, RPS24, RPS25, RPS26, RPS27, RPS27A, RPS28, RPS29, RPS3, RPS3A, RPS4X, RPS5, RPS6, RPS7, RPS8, RPS9, RPSA, RRAGA, RSRP1, RTCB, RUNX1, S100A4, S100A6, S100A9, SACM1L, SAMD9, SAMHD1, SAMSN1, SAT1, SCAF11, SCAMP2, SDCBP, SDF2L1, SEC11C, SEC62, SEL1L, SELPLG, SEMA4D, SENP6, SERF2, SERP1, SERPINB6, SERPINB9, SERPINF1, SERPING1, SETX, SF3B1, SFMBT2, SFT2D1, SFT2D2, SGK1, SH3BGRL, SH3BP2, SIGLEC10, SIPA1, SIRPA, SLC11A1, SLC11A2, SLC15A2, SLC1A3, SLC25A6, SLC29A3, SLC2A3, SLC2A5, SLC38A10, SLC39A1, SLC39A10, SLC3A2, SLC40A1, SLC46A3, SLC4A7, SLC67A1, SLC7A5, SLC8A1, SLC9A9, SLCO2B1, SLF2, SMG1, SNRPD2, SNX13, SNX18, SNX3, SOCS6, SOD2, SON, SOX4, SPATA6, SPCS1, SPCS2, SPCS3, SPECC1, SPI1, SPINT2, SPP1, SPPL2A, SPRED1, SPSB3, SPTLC2, SRGAP1, SRGAP2, SRGAP2B, SRGAP2C, SRGN, SRRM2, SRSF11, SRSF5, SRSF6, SSBP2, SSR1, SSR4, ST13, ST3GAL6, ST6GAL1, ST8SIA4, STAB1, STIM2, STING1, STIP1, STMN1, STX16, SURF4, SUSD3, SYK, SYNRG, SYTL3, TAB2, TAGLN2, TAL1, TASL, TAX1BP1, TBL1XR1, TBXAS1, TCEAL9, TECR, TFRC, TGFB1, TGFBR1, TGFBR2, TGIF1, TGOLN2, THEMIS2, TIAM1, TIPE2, TLE4, TLN1, TLN2, TLR1, TLR10, TLR4, TLR5, TM2D2, TM9SF2, TM9SF3, TMBIM4, TMCO1, TMED10, TMED2, TMED9, TMEM106A, TMEM119, TMEM176A, TMEM176B, TMEM179B, TMEM205, TMEM208, TMEM259, TMEM50A, TMEM50B, TMIGD2, TMIGD3, TMSB10, TMT1A, TMX1, TNFRSF13C, TNFRSF1A, TNFSF10, TNKS2, TNRC6B, TOMM7, TPI1, TPM1, TPT1, TRA2B, TRAPPC4, TREM2, TRIM13, TRIM22, TRMT1, TRMT13, TSC22D3, TTC14, TTC17, TTC19, TUT7, U2AF1L4, U2SURP, UBA3, UBA52, UBB, UBC, UBE2D3, UGCG, UPF2, UQCRB, UQCRH, USP53, UTP6, UXT, VAMP5, VAMP8, VEGFA, VMO1, VMP1, VPS13C, VPS26A, VSIG4, VSIR, WAS, WASF2, WASHC1, XRCC5, YBX3, YIF1A, YTHDC2, ZBTB38, ZEB2, ZFHX3, ZFP36, ZFP36L1, ZFP36L2, ZFTRAF1, ZMAT1, ZMAT3, ZNF207, ZNF331, ZNF518A, ZNF652, ZNF83, ZRANB2
